Paper: PMC11018618
Gene lists read by software from the paper's tables and supplementary files (Rummagene). Names were converted to human gene symbols, whatever the organism studied; row order is not kept.

Column: 41420_2024_1945_MOESM3_ESM.pdf-0-MAGEA3
Genes (6): GAGE7, GAGE4, NEFL, MAGEA6, GAGE1, TENM2

Column: 41420_2024_1945_MOESM3_ESM.pdf-0-SOX11
Genes (7): BCHE, SLC39A4, ZNF711, CXCL12, ADGRL4, DAPK1, CERKL
